Gene lists read by software from the paper's tables and supplementary files (Rummagene). Names were converted to human gene symbols, whatever the organism studied; row order is not kept.

Genes (7): CCL5, CTLA4, DENND1B, NANOS1, RNASE3, TLR4, TSLP
Column: 978-1-4419-6836-4_Chapter_5.nxml--Gene
Caption: numerous to count. An example of genes associated with asthma is given in Table **3**  A Few Selected Candidate Genes for Asthma and Their Impact on Disease or TreatmentCTLA-4Arginase 1 and 2Glutathione S-transferaseADAM-33IL-4RDENND1BLTA4H and ALOX5APTLR4PHF11 and DPP10NOS-1ECPTSLPRANTES

Paper: PMC7120300
